Paper: PMC5906971
Source: Rummagene, which extracts columns of genes from supplementary tables. Genes are given as human symbols even where the study used another organism, and not in the table's order.

Column: TOOPHTJ-12-41.nxml--Unnamed_0
Caption: **4**  Chemokine signaling pathway and IL-5 signaling pathway differentially expressed genesARRB2CCL19CCL2CCL3CCL4CCR7DOCK2FGRHCKLYNNCF1NFKBIAPREX1PIK3CDPIK3R5PLCB2PRKCBVAV1VAV3WASALOX5CSF2RBHCLS1ITGB2ICAM3PTPN6RPS6KA1
Genes (39): NNMT CD300A VCAN DDIT4 FERMT3 RUBCNL CORO1A MEFV SIRPB1 LRRC25 PTPN6 SASH3 ALX1 RBM47 CYTIP HCK ITGAX CD52 SAMSN1 TGFA SERPINA1 FFAR2 FPR1 RPS6KA1 HBG1 NCF4 ADGRE2 MASP1 MMP25 FPR2 CCL2 LILRA5 ALOX5 LYN STXBP2 HSPA6 S100A9 LCP1 LGR5

Column: TOOPHTJ-12-41.nxml--Unnamed_1
Genes (27): ITGB2 RPS6KA1 PIK3R5 CCR7 PIK3CD CCL19 ALOX5 DOCK2 VAV1 WAS VAV3 PREX1 ICAM3 CCL4 HCLS1 PLCB2 CSF2RB NFKBIA LYN HCK CCL2 PTPN6 ARRB2 NCF1 PRKCB FGR CCL3
